Paper: PMC13786999
Source: Rummagene, which extracts columns of genes from supplementary tables. Genes are given as human symbols even where the study used another organism, and not in the table's order.

Column: ao6c05892_si_001.pdf-0-C1
Genes (5): C6, C2, C5, C3, C4A
